Paper: PMC6501320
Gene lists read by software from the paper's tables and supplementary files (Rummagene). Names were converted to human gene symbols, whatever the organism studied; row order is not kept.

Column: 13058_2019_1143_MOESM1_ESM.docx-0-Gene; 13058_2019_1143_MOESM12_ESM.docx-0-Gene; 13058_2019_1143_MOESM2_ESM.xlsx-Sheet1-Gene
Caption: peripheral blood, Access Array technology (Fluidigm) was used to amplify all exons of BRCA2, BRCA**1**  Targeted sequencing panel. (DOCX 19 kb)
Genes (5): BRCA1, BRCA2, CHEK2, PALB2, TP53
